Paper: PMC9043569 (part 1 of 3)
Gene lists read by software from the paper's tables and supplementary files (Rummagene). Names were converted to human gene symbols, whatever the organism studied; row order is not kept.

Column: mmc2.xlsx-Sheet1-Genes_significantly_enriched_in_major_lineages_in_all_six_regions_of_the_SI_and_Colon
Caption: Supplementary Data 2
Genes (46): RARRES2, RPS25, RPS14, RPL5, RPS5, RACK1, RPS4X, RPS3A, CDK6, RPL13, NOB1, LGR5, RSL1D1, PDZK1IP1, RPL3, QPRT, RPL24, RPL12, RPL9, RPS24, ALDH1B1, EIF3E, ASCL2, RPS27, RPS8, RPL26, GDF15, RGMB, RPS12, RPS3, BTF3, RPS9, RNF43, RPL35A, RPS2, RPS10, RPL11, RPL14, NACA, RPS6, RPL29, RPL34, RPS18, RPL18, TOMM20, RPL39

Column: mmc2.xlsx-Sheet1-Unnamed_1
Caption: Supplementary Data 2
Genes (53): TTF2, NDC1, NUDT5, NOP58, ENO1, PA2G4, TIMM13, PLP2, IDH2, CACYBP, PRKDC, WEE1, TOMM40, FBL, CMSS1, C1QBP, MCM5, GGH, SHMT1, NOP56, PRR11, TELO2, MCM3, ANP32E, MCM8, CASP8AP2, HSPA9, HMGN5, GGCT, PM20D2, MLEC, HSPD1, ADISSP, PPIH, FIGNL1, KIF11, VRK1, RCC1, KNTC1, TCOF1, LBR, NUCLEOLIN, NCAPG2, ARL6IP1, WDR90, GINS2, CPAP, TMEM238, TFAM, NCAPD3, ETFB, NOLC1, AMD1

Column: mmc2.xlsx-Sheet1-Unnamed_2
Caption: Supplementary Data 2
Genes (7): TUBB, HES6, PTMA, SOX4, PAFAH1B3, STMN1, NREP

Column: mmc2.xlsx-Sheet1-Unnamed_3
Caption: Supplementary Data 2
Genes (35): NT5E, MEIS1, PHLDA2, GPRC5C, S100A10, STEAP1, NBPF19, CEACAM6, HES1, ADRA2A, NBPF10, SDCBP2, CCNYL1, OTOP2, GUCA2A, BEST4, ATG16L2, RNASET2, RHOV, XYLT1, SNX30, HES4, NBPF14, NOTCH2, CA7, EXD3, ADCY5, NEURL1, CDK18, LURAP1L, LAMA3, GMNN, QSOX1, FKBP1A, SLC27A2

Column: mmc2.xlsx-Sheet1-Unnamed_4; mmc1.xlsx-SI_FAE-SI_FAE
Caption: Supplementary Data 2
Genes (140): ARHGAP26, MAP1LC3A, NCF1, NCK1, NLGN4Y, NCALD, KCNE3, SOCS1, PAK1, RIN3, HLA-DRA, RASSF2, DENND2B, LAD1, GP2, DENND11, TNFAIP3, GJB3, SERPINB1, RNF145, SPART, S100A11, ARL6IP5, IL2RG, CD84, APOC1, PTAFR, CTSZ, BTN2A2, TNFRSF11B, NECAP2, CYBA, HLA-DPA1, BAD, SLCO2B1, YWHAH, NIPAL3, SOX8, CALHM6, SLC9A9, CLPTM1, ADAM8, EIF4G2, ANKRD29, DAPP1, MYO6, SERPINF2, RRAS, EXOC3L4, CLDN4, FERMT1, TMSB4X, PNRC1, GJB4, DBNL, NPB, ICAM2, TNFRSF11A, HLA-DPB1, TYMP, XG, PON3, NOXO1, WEE2, FCGRT, PFKFB3, CCL15, CDC42EP4, LTB, FNBP1, CSF2RB, HLA-DQB1, SEMA5A, BRI3BP, ANO9, COTL1, TSPAN8, BTG3, SULF2, SLC2A6, PIK3AP1, UPP1, CCL23, LYZ, HS3ST1, RPL23, AQP1, ASPHD1, GFRA1, TPM4, BIRC3, CSRP2, OGFRL1, CLDN3, RPS19BP1, RB1, HTR2B, FZD7, CD74, NPPC, ADGRL2, RNF181, GOSR1, POLD1, NCEH1, SNX10, BCL3, ENPP2, CCL25, SEPTIN11, SUB1, FADS1, PRSS36, S100A9, DSC2, NFKB2, RELB, GALNT18, HDGF, HIPK2, IL23A, TACSTD2, ITGAV, TM7SF3, FADS2, PARD3B, ZNF593, SYNPO2, HLA-DMA, C2CD2, PLAU, CFLAR, DBI, SH3BGRL, MIA, FAR2, ITGAM, ACSM3, TCF12, ABRACL

Column: mmc2.xlsx-Sheet1-Unnamed_5
Caption: Supplementary Data 2
Genes (591): TRAK1, GALNT2, ZFHX3, FCHO2, GPT2, SLC4A2, CRIP1, GRIN2B, WDR1, APH1B, LHPP, KCNQ1, N4BP2L2, ACTN1, DDX5, APP, LAPTM4A, ECH1, MAP4K4, ABCB9, KLK13, ABHD2, CCDC28B, ORAI3, VAPA, LRRC8B, DNAJB6, MPRIP, RABGAP1L, ALAS1, ZMYND8, IFT43, HYCC2, ISG15, TAMALIN, USH1C, IGSF3, DCLK2, PHKB, MAX, JMY, AGRN, CAPZA2, NDUFC2, USP18, CXXC5, VPS8, ACSL4, SOX9, ORAI2, GNG13, C1GALT1C1, B3GAT3, BLOC1S4, FAM217B, MYO1B, GRK5, INPP5B, AZGP1, PTGS1, WSB1, ANXA4, IGSF8, ARGLU1, TLE4, ZMIZ1, CMTM6, GDPD1, RALGPS2, DEFB1, ZRANB1, RGS13, RAB4B, ZNF618, ALMS1, RBM18, CCDC92, MEGF9, RNF14, HK1, NFATC3, IL17RB, CHM, NCK2, RIGI, B2M, ARHGEF11, TAS1R3, WIPF1, ADGRG6, FES, MAP4K3, RAC2, CYRIA, KMT2C, CDK19, OAZ1, IRF1, ITM2C, SLC1A4, ZNF430, CNP, SNRNP27, SPTLC3, CNN3, KIT, DKK3, CDC37L1, CSK, MSI2, TMEM59, PTP4A2, SOX13, TSLIG1, ANKMY2, ZDHHC3, USP3, CD14, H1-10, CARMIL1, EPS15L1, CTSC, NCAM1, CSNK1A1, MARCKSL1, SIGIRR, AFAP1L2, PSTPIP2, PRNP, VPS26A, KRT2, SHB, NEK6, ANXA1, RHOA, TOR3A, ZNF280B, SH2D6, LYPLA1, SAYSD1, RNF217, CLK3, TMEM176B, ALOX5, ORMDL1, DHRSX, CHMP2A, IL27RA, GMPR, USP14, NEIL2, ITFG1, TCEA1, DSG2, FURIN, MYZAP, TMEM87A, BTBD8, TMEM248, GPHRA, ANLN, MBD4, CMYA5, HOXA1, CORO2B, RUNX1, SLCO3A1, CENPV, SPATS2L, MTMR12, IRAG2, PDE4D, TIMP1, ST6GALNAC3, ARHGAP12, TAX1BP1, ATP6V1E1, ATF7IP2, CMTM8, NRTN, H1-2, PTPN2, MRPS21, FYB1, ANXA13, RASGRF2, HEXA, ADA2, REEP5, PDHB, CKLF, CAPN12, KRT18, RBM8A, ARL8A, TRPM5, GRK6, PSMB9, GGCX, LPAR2, LNX1, TM2D1, ATXN1, MYL6, SUCNR1, FLI1, SESN1, ADAP1, MISP3, KBTBD2, RP9, HMX3, FDFT1, TMEM176A, FUT6, ARHGEF16, BIN3, ITGB5, TSC22D4, AVIL, WDFY3, PMM1, PSMD9, RCAN1, ARHGEF35, COPRS, CASP6, IGF2R, BIK, GAB2, SMYD3, IFT172, RHOBTB1, SLC2A4RG, NCMAP, DAPK1, NCOR1, ADH6, EPB41L1, S100A4, ZNF226, EIF5, IMP4, MAFF, MID1, SERPINA11, TWF2, CREG1, STAT1, CLEC2D, ALDH2, CC2D1A, IP6K2, PRSS3, DAD1, ALOX12B, COX17, PAWR, HCK, PBXIP1, SMIM3, COX20, CDC42SE1, RHOG, PTPN18, CHD9, TRAM2, CYB5R3, HMOX1, LEPROT, LYL1, ASRGL1, PCMTD1, PAFAH1B1, H2AC6, CAMK2D, MCRIP1, LITAF, MAT2A, PGK1, TEX264, MATK, VMA22, CCDC107, MECP2, GCOM1, TRIR, LTC4S, EPHA4, INPP4A, TGOLN2, UBE2H, ITPR2, ARHGEF38, SNX9, CSMD1, HLA-A, LRRC56, RTN4, CALM2, CHN2, ZNF483, LUC7L3, PEAK1, PSAT1, DYNLT1, TTC1, FAM171A1, ACTB, HMCES, WASL, GPHRB, ZRSR2, HSBP1L1, SAMTOR, TUBG2, CDC5L, HTR3C, CHD6, RASSF3, VPS28, OGDHL, CSF1, PAQR4, PREX1, PDLIM5, C1orf198, YPEL2, POLR2J, MACC1, RAB37, SHROOM2, PLCB2, HLA-C, STK38, CSTB, ATP2A3, TMEM131L, C1orf56, NRG2, FEM1B, GDPD5, PTCHD1, TMEM170A, PCCB, EPDR1, FGFR4, HOXA3, PPP1R11, BMX, CDC50A, CLMN, BBX, PHC1, ABI2, EMP3, FBXO32, SNX14, LMCD1, MSRB2, PRKAR2B, VWA1, SPRY1, SH2D7, PPP3CA, PELI2, GJC3, RNF144B, TET2, AKIRIN2, RSRC2, TRHDE, SDCBP, RASSF7, SKAP2, GPR137B, IFI27L2, PITPNC1, FAT3, GADD45A, NEURL1B, PRKCD, ARPC5, USP28, COBLL1, PCP4, TMEM65, IFITM2, TBC1D2B, RSAD1, TOR1AIP1, STRN3, CCSER1, FGGY, MTREX, KRT8, POU2AF2, TMEM198, STAU1, C1RL, RAE1, THOC5, TK2, BLM, PLPP2, TMEM179B, PPDPF, BCAM, PPP2R5C, PLEKHB1, RHBDD2, YPEL3, SPTLC2, SRGAP2, NQO1, SLC25A13, H2AJ, TMED1, KLHDC7A, PABIR3, IL13RA1, GLCE, UNC50, PTPN6, ACTR8, TMEM191B, PPP2R2A, DPYSL2, RBM38, LPA, UBB, TLR9, UGT8, SDF2, RICTOR, HOMER1, SLC6A14, FRY, DCP2, TPM1, SPCS2, INPP5D, MMP24OS, KRT7, OAZ2, NRGN, RTF2, GFI1B, LIMD1, SERP2, RAB12, BRME1, CGGBP1, SKP1, CGNL1, SRCIN1, CHPF, ELOVL7, KIAA1217, GANC, ASMTL, POU2F3, RNF5, IFI6, CTSB, AOC1, RUNX2, KREMEN2, MAP7, TAPBPL, MTIF3, VAV1, TMEM63A, KALRN, POC1B, PTPRE, PRMT2, MGAM2, PTPRJ, PPM1H, CLRN3, CLCN3, HLA-E, GPSM3, MBNL3, CCND3, HEBP2, PLA2G4A, LACTB, HCCS, SIRPA, CCDC69, RASSF6, RAB20, KREMEN1, CDC42, RAB4A, GAS7, WBP2, LIPG, DCPS, LZTS2, CREG2, GLG1, CD37, TAF7, TMEM9, GMCL1, HIP1R, PIK3R5, TCF7, OSGIN2, EFHC1, SPAG9, ALOX5AP, DIXDC1, KCNQ4, PLCG2, SDC2, PRPSAP1, TPD52L1, HDAC1, CSRP1, ZNF428, TMEM74B, KLK11, PYGL, IFI35, RGL2, SORT1, ARHGEF2, DUSP6, CMTM7, HEPACAM2, RGL1, HLA-B, IPMK, RTKN, LY6H, BUB3, IFT27, OBSL1, CUL3, CLIC5, ESPN, CIRBP, FCRL2, PPP1R3D, RNF24, KDM4A, FKBP9, PSME1, MIEN1, SUPT3H, TMCO1, GNAI2, UNC5B, COL9A3, MTA3, PSAP, LASP1, ORC2, HSPA4L, COL27A1, SELENOT, TPBG, KANSL1, SEC14L1, ZBTB44, NECAP1, HPGDS, CAMTA2, CLDN12, CCM2, MAP1LC3B, CDCP1, MGAT5, TANC2, ARRDC3, NT5C, EHF, F11R, RIMKLB, SVIP, TPM2, MTSS1, GTF2B, EIF1B, NRCAM, PRDX4, MFSD6

Column: mmc2.xlsx-Sheet1-Unnamed_6
Caption: Supplementary Data 2
Genes (117): ATOH1, ANO7, ST6GALNAC1, MIA3, HERPUD1, TMEM184A, SLC35A1, CRACR2A, REP15, SSR3, SEC24D, TACC1, SMIM14, NHERF2, PDIA5, SACK1E, TMED3, FCGBP, TM9SF3, HES2, LRRC31, ARFGAP1, KCNK6, MUC2, FOXA3, KCNMA1, GALNT8, HID1, CDC42EP5, SLC39A11, CLCA1, AGR2, SLC50A1, SLC22A23, PLXDC2, EDEM3, WNK4, EIF2AK3, URAD, ENTPD8, SYTL1, LARP1B, CAPN8, GORASP2, SGSM3, HDLBP, PMM2, FAM174B, MLLT3, DNAJC10, MXD4, PODXL, SCNN1A, GNE, TAGLN, BLCAP, ERGIC1, RAB27A, TMEM214, SLC2A10, GOLGA2, MUC4, SEL1L3, B4GALT4, PTGER4, CREB3L4, TFF3, C3orf52, PRIMPOL, SPINK4, DHX32, ERN2, COG3, LMAN1, ARL1, FGFR2, SEC16A, XBP1, SPDEF, MCF2L, TCEA3, GALNT12, CANT1, SYTL2, GALNT5, KLF4, COPB2, CREB3L1, NANS, ZG16, FAM107B, PGM3, TTC39A, KDELR3, TSPAN13, GMPPB, CAPN9, RAP1GAP, SLC30A7, MARVELD1, TPSG1, SH3PXD2A, KDELR2, MB, GFPT1, PLA2G10, SLC12A8, BCAS1, SLC16A7, SLC39A7, MLPH, GOLGB1, USO1, GALNT7, FAM110C, ERLEC1, FRYL

Column: mmc2.xlsx-Sheet1-Unnamed_7
Caption: Supplementary Data 2
Genes (100): VSTM2L, IGFBP3, CHGA, CPLX2, ARFGEF3, RAP1GAP2, SCG5, KIF5C, NPW, PAM, ERI3, MYL6B, SCG2, KCNMB2, PCSK1N, TPH1, AMER3, OTULINL, CDKN1C, CDHR3, RFX3, SLC38A11, POLR2L, BEX2, ASGR1, SCGN, PKM, FOXA1, CRYBA2, QPCT, ARX, VEGFB, RUNX1T1, BEX3, NISCH, GNAS, SLC8A1, C7, BAIAP3, COX7A2L, UNC13A, ETV1, GCH1, CHGB, MARCHF4, TRMT9B, MS4A8, BCAS4, UCP2, METRN, RUNDC3A, CPE, TRNP1, ABCC8, SNRPN, RGS2, RIIAD1, SLC29A4, GNAO1, QDPR, TSPAN2, VWA5B2, CNIH2, ISYNA1, HMGN3, CXXC4, DDC, F10, PAX6, SEC11C, RAB3C, GCLM, SCT, C12orf75, RNASEH2C, SPATC1L, NKX2-2, CACNA1A, CACNA2D1, MDK, STXBP5L, C3orf80, PTMS, UCN3, KCNB2, SSTR2, INSM1, PAX4, VPS13A, PYY, SYT13, SLC26A7, GNG2, KCNK3, TTR, GUCY2C, BBLN, CELF3, GPBAR1, ELL2

Column: mmc10.xlsx-Phase_I_Metabolism_by_Lineage-Unnamed_0; mmc10.xlsx-Phase_I_Metabolism_by_Region-Unnamed_0
Caption: Supplementary Data 10
Genes (88): CYP2U1, CYP1B1, AHR, CMBL, CES3, CYP4A22, MAOB, PTGES3, CYP51A1, AIP, CYP4F3, CYP2J2, ADH4, CYP4F11, CBR3, CYP4F2, ADH1B, FDX1, CYP27B1, MAOA, CES1, CYP3A5, CYP7B1, ADH1A, CYP46A1, AOC2, CYB5R3, CYP2D6, FMO1, CYP4V2, CYP2B6, CYP4A11, ALDH1B1, CYP2C8, ADH6, CYP2C19, CYP2R1, FDXR, CYP39A1, AADAC, ALDH3A1, SMOX, CYP4F12, BPHL, CYP3A43, CYP4F8, PTGS1, CYP2W1, AHRR, FDX2, NQO2, TBXAS1, NCOA1, PAOX, CYB5B, CYP2C18, CYP4B1, NCOA2, ARNT, CYP7A1, CYP19A1, CES2, NR1H4, CYP3A4, FMO3, CYP2A7, CYP2E1, AOC1, CYP27A1, ACSS1, ADH1C, CYP2C9, RXRA, CYP26B1, PTGIS, ARNT2, ALDH2, EPHX1, HSP90AB1, AOC3, ALDH1A1, ADH5, POR, CYP1A1, CYP2S1, ACSS2, POMC, CYP3A7

Column: mmc10.xlsx-Phase_II_Metabolism_by_Lineage-Unnamed_0
Caption: Supplementary Data 10
Genes (90): GSTO1, SLC35D1, SULT1E1, SULT1A1, GGT5, OPLAH, GGCT, GLYATL1, AS3MT, SULT4A1, GSTA2, SULT1A3, HPGDS, NNMT, UGT2A1, PODXL2, MTRR, SULT2A1, MAT2A, UGT1A9, UGT1A3, SULT1B1, UGDH, MGST1, UGP2, UGT2B15, MGST3, GSTT2B, UGT2B7, AKR1A1, SULT2B1, UGT1A1, GSTA5, GSTK1, HEMK2, SLC26A1, GCLC, ABHD14B, GSTM1, AHCY, BPNT1, CHAC2, UGT3A1, TPMT, SLC35B3, NAT2, CHAC1, GSTP1, MAT1A, GGT1, UGT2A3, TPST1, UGT2B17, GSTM3, GCLM, MAT2B, ACSM2A, SULT1A2, UGT1A5, GSTO2, ESD, COMT, UGT1A8, SLC35B2, GSTM2, UGT1A4, SULT1C2, ACSM1, UGT1A7, GSTA4, GSS, GSTA1, TPST2, SULT1A4, PAPSS2, GGT7, CNDP2, UGT1A10, GSTM4, TRMT112, MGST2, SLC26A2, PAPSS1, UGT1A6, GGT6, UGT2B11, MTR, UGT2B10, ABHD10, GSTZ1

Column: mmc10.xlsx-Phase_II_Metabolism_by_Region-Unnamed_0
Caption: Supplementary Data 10
Genes (91): TRMT112, UGT1A8, CHAC2, GGT7, GLYATL1, UGT1A10, GSTA4, GSTO2, UGP2, NAT1, GSTA5, SLC35B2, GSTZ1, HPGDS, UGT2B7, BPNT1, MTR, ACSM1, UGT1A5, UGT2A3, GGT6, SLC26A1, CHAC1, UGT1A4, UGT2B15, MAT1A, SULT2A1, MGST1, UGT2B11, OPLAH, GGT5, GSTP1, UGT1A7, PAPSS1, GGCT, GSTO1, MGST3, GCLC, UGT2B10, HEMK2, GSTA1, UGDH, UGT1A9, AKR1A1, SULT1A1, GGT1, GSTT2B, SULT1C2, AS3MT, UGT1A6, MGST2, NAT2, SLC26A2, COMT, UGT2B17, SULT1A2, GSTM3, CNDP2, ABHD14B, AHCY, SLC35B3, TPST2, ACSM2A, GSTM2, ABHD10, PAPSS2, SULT1E1, UGT3A1, TPMT, SULT1B1, TPST1, UGT1A3, MTRR, GSS, SULT1A3, SLC35D1, GSTM4, PODXL2, UGT2A1, MAT2A, SULT2B1, GCLM, SULT4A1, GSTA2, GSTM1, MAT2B, SULT1A4, GSTK1, NNMT, UGT1A1, ESD

Column: mmc6.xlsx-Supplemental_Table_NPY_correlat-Unnamed_0
Caption: Supplementary Data 6
Genes (127): RPL12, MT-ND1, RPL13, APOA1, RACK1, RPS26, REG1B, RPLP1, RPL13A, APOC3, LGALS4, MT2A, RPL35A, RPS12, MT-ND3, KRT19, RPS18, CES2, COX7C, S100A6, PIGR, RPS13, FAU, SLC5A1, RPL24, RPS5, RPS19, RPL36, RPL35, RPL26, RPL10, ATP5F1E, EEF1A1, TSPAN8, TPT1, MT1E, ACTB, APOB, RPS3A, MT-ND4L, EPCAM, ANPEP, RPL7A, RPS24, GAPDH, RPS21, RPL8, RPLP2, OLFM4, FABP2, RBP2, COX4I1, RPL19, RPL18, RPS7, RPS16, RPL5, RPL14, RPS15, RPL23A, NACA, RPS29, RPS14, FTL, REG1A, LGALS3, RPL27A, MT-ND4, SPINK1, DMBT1, MT-CO1, RPL28, RPS9, RPL39, ATP1A1, RPL34, RPL15, RPL37A, RPS27, RPS27A, RPL32, RPL9, RPS25, PCK1, MT1G, HLA-A, MT-ATP6, RPS28, KRT8, RPL21, RPLP0, RPL3, MT-CO3, RPS4X, RPL29, TMSB4X, CALM1, RPL37, MT-ND2, MT-CYB, PTMA, RPS3, MT-CO2, PRAP1, FABP1, RPL11, RPS11, TMSB10, B2M, EEF1B2, FTH1, MT-ND5, RPL18A, RPS8, ALDOB, FABP6, SI, RPL22, RPL30, ACTG1, RPL41, RPS6, RPS15A, APOA4, RPS23, RPS2, PHGR1

Column: mmc9.xlsx-Targets_by_Drug-Primary_Target_s_expressed_0_05_in_our_dataset
Caption: Supplementary Data 9
Genes (148): TSHR, GSR, KIT, DPEP1, HRH2, KCNB2, TOP1, SMO, SIGMAR1, AVPR1B, PLG, CHRM3, RXRA, FKBP1A, PDE3A, BDKRB2, TLR9, PTGER3, COMT, MAOA, EPOR, TACSTD2, PDE3B, IDH1, SLC29A1, FGFR1, PARP1, XDH, RARA, GABRA2, PSMB5, PTGS1, RARG, TRPV1, PTGS2, MET, CACNA1D, ABL1, ACHE, CD52, ODC1, IFNAR1, PIK3CG, ADA, ABCA1, ACE, INSR, OPRD1, RRM2, PDE4A, KCNK10, PDE4B, F2R, ABAT, HDAC1, F10, HRH1, GRIN2A, IL6R, SLC6A1, RET, VKORC1, GGCX, CACNA1C, ATP1A1, ADORA2A, IGF1R, EZH2, PCSK9, IL4R, IL17RA, HMGCR, MTOR, F2, GUCY2C, TPSAB1, CD79B, FGFR2, FDPS, CLCN2, ADRA2A, SSTR1, NECTIN4, CSF1R, ITGA4, HSD3B2, DHFR, ROCK1, NPC1L1, UGCG, BCL2, HTR4, C1R, ALOX5, NR1H4, VDR, TOP2A, AKR1B1, AGTR1, TUBB, JAK2, CA7, MAP2K1, JAK1, RRM1, KCNH2, SLC6A4, MAOB, F5, PRKCD, SSTR2, CHRM1, PPARG, CDK4, SCN9A, ABCC8, BRAF, KCNJ11, SCTR, THRA, PPARA, ERBB2, ANO1, TYMS, GHR, PPIA, SLC5A1, GLP1R, KLKB1, KCNQ3, DPP4, DRD2, IMPDH1, NR3C2, NR3C1, PIK3CA, GAA, DDC, CASR, REN, PDE5A, HTR2B, PTGER2, EGFR, ADRB1, DHODH, HTR1D, IMPA1

Column: mmc9.xlsx-Targets_by_Drug-Unnamed_2
Caption: Supplementary Data 9
Genes (29): CFTR, TPSAB1, CHRM3, MGAM, THRB, KIT, SSTR2, PTGS2, RARG, ADORA2B, HTR4, ROCK2, KCNQ4, PDE4B, ERBB2, RRM2, PARP2, HTR1D, JAK2, PDE3B, MAP2K2, FGFR2, MAOB, ACHE, KCND1, GRIN2B, CDK6, IMPDH2, RXRB

Column: mmc9.xlsx-Targets_by_Drug-Unnamed_3
Caption: Supplementary Data 9
Genes (5): VKORC1, HRH1, GRIN2C, PDE4C, FGFR3

Column: mmc9.xlsx-Drugs_by_Target-Primary_Target_expressed_0_05_in_our_dataset; mmc9.xlsx-Drugs_by_Target-Primary_Target_s_expressed_0_05_in_our_dataset; mmc9.xlsx-Drugs_by_Target-Primary_Target_s_expressed_0_05_in_our_dataset_1; mmc9.xlsx-Drugs_by_Target-Primary_Target_s_expressed_0_05_in_our_dataset_2; mmc9.xlsx-Drugs_by_Target-Primary_Target_s_expressed_0_05_in_our_dataset_3; and 8188 more
Caption: Supplementary Data 9
Genes (165): PCSK9, DHODH, VKORC1, MTOR, SSTR2, THRB, CLCN2, AVPR1B, ABCC8, ALOX5, TYMS, MAOB, FGFR3, MAP2K2, MAOA, TRPV1, AKR1B1, KCNQ3, IMPDH1, PDE5A, DHFR, BDKRB2, RRM2, BRAF, HTR2B, C1R, NPC1L1, PDE4A, MGAM, KCNB2, TOP1, SSTR1, KIT, DPP4, CFTR, ROCK1, PTGER3, TSHR, HRH1, PIK3CA, MET, KCNJ11, DDC, ACE, ABCA1, INSR, IMPDH2, PLG, ADRA2A, RET, COMT, JAK1, KCND1, PTGS2, RARA, IL6R, RRM1, SIGMAR1, KCNK10, ADORA2B, HTR4, F2R, DPEP1, TACSTD2, OPRD1, GRIN2C, PPIA, PDE4D, RXRA, ADA, BCL2, ATP1A1, SLC6A1, HRH2, ROCK2, CHRM3, RXRB, TUBB, PSMB5, EZH2, PTGER2, ADRB1, NR1H4, ODC1, CASR, PDE4C, SLC5A1, JAK2, EGFR, PDE3A, SCN9A, PPARA, PARP2, GRIN2B, FGFR2, PRKCD, ABL1, PIK3CG, GAA, CSF1R, IFNAR1, PDE4B, IL4R, HDAC1, TOP2A, PARP1, CD52, UGCG, CACNA1C, ABAT, NR3C2, RARG, IDH1, GGCX, NECTIN4, ADORA2A, ERBB2, F10, KLKB1, GSR, CDK4, CD79B, GLP1R, SMO, KCNQ4, EPOR, TLR9, THRA, FGFR1, HSD3B2, SLC6A4, GABRA2, XDH, PTGS1, GUCY2C, SCTR, CDK6, HTR1D, PDE3B, PPARG, DRD2, MAP2K1, CACNA1D, SLC29A1, CA7, ITGA4, FDPS, HMGCR, REN, AGTR1, F5, IL17RA, ACHE, IGF1R, TPSAB1, F2, GRIN2A, GHR, NR3C1, FKBP1A, ANO1, IMPA1, CHRM1, VDR, KCNH2

Column: mmc1.xlsx-SI_ISC-SI_ISC
Caption: Supplementary Data 1
Genes (67): RPS25, TOMM20, ZBTB38, NOB1, ALDH1B1, RPS5, RACK1, RPS2, RPL3, TRIM24, QPRT, RPL29, RPS24, ZNF814, TGFBR2, RPL13, RPL9, RPS3A, RPS14, RPL39, SEMA3C, PIK3R1, BTF3, RPL11, RPL35A, CEL, RARRES2, ARID5B, RPS9, RAMP1, VDR, RPS10, MYC, RPS8, PSD3, RPL34, RPL24, STOX1, PDZK1IP1, RPS12, OLFM4, GDF15, CDK6, SERINC5, RPL18, RPS6, ASCL2, RPL14, LGR5, RGMB, RSL1D1, HMGCS2, CLDN2, EIF3E, RPL26, RNF43, RPS4X, RPS27, SLC12A2, RPL5, RPS3, RPS18, RPL12, SCUBE2, PIWIL2, TSPAN6, NACA

Column: mmc1.xlsx-C_ISC-Colon_ISC
Caption: Supplementary Data 1
Genes (107): RPL34, BLNK, RPLP0, PTPRO, RPS4Y1, EEF1A1, RPS24, RPS28, RPS27A, EIF3F, RPL3, RNF186, QTRT1, RPL6, LGR5, RPS12, RPL18, AQP1, RPS3A, RPL7, COMMD6, RPL28, RPS19, CDK6, PDZK1IP1, RPS18, FERMT1, FCGRT, NACA, RPL14, RPL39, RPL10A, NPM1, PRDX5, CLNS1A, SMOC2, RPL21, PMEPA1, RARRES2, TSPAN8, RPS15A, RPS27, RPS14, RPL24, ALDH1B1, RPS2, QPRT, RPS5, RPS4X, RPL35A, RPS15, CTSH, CYP4X1, RPL13, NUPR1, TATDN1, RPL29, ASCL2, RPL22, RPL10, RPS10, RPL12, RUBCNL, EPHB3, EIF3E, RPL32, RPL41, BTF3, APEX1, RPL11, RSL1D1, TOMM20, RACK1, EIF3D, RPL9, NDUFB5, RPL18A, RPL27, DAB2, ZFP36L2, NME4, RPL7A, RPL19, GDF15, RPS9, GPX2, RPS8, RPS25, RPS23, RPS3, NOB1, RPL30, ETS2, APIP, RPS6, EEF1B2, NOTCH1, FXYD5, RPL5, RPS7, RPL26, RGMB, RNF43, PDHA1, RPSA, RPS13, RPL15

Column: mmc1.xlsx-SI_TA-SI_TA
Caption: Supplementary Data 1
Genes (235): NT5DC2, MTHFD1, NDUFV1, CDCA4, PBK, MCM3, GTSE1, FEN1, SAC3D1, RAD51AP1, KIF14, DNAJC9, NOP56, SASS6, NR2C2AP, FANCI, UQCC2, RFC2, MIS18A, DUT, SKA3, TK1, SYNE2, BRCA2, CENPM, PRPF19, RFC3, MELK, IARS1, USP1, ORC6, MRPL17, HLTF, KIF2C, STIL, SHCBP1, KIF23, CCNA2, DDX11, CKS1B, LRRCC1, FOXM1, CDCA8, ADSS2, TOMM5, HJURP, CMSS1, WDR76, MACROD1, INCENP, CDC45, SGO1, TUBA1C, MGME1, KIF22, TOP2A, BCL2L12, CKAP5, SHMT1, TIMM21, HMGA1, PSRC1, WDHD1, TIPIN, RBBP7, DNA2, MORC4, MSH2, PRKDC, PAICS, NUDT1, CIP2A, TCF19, CLSPN, CDK4, SIVA1, SFN, SMC4, UBE2C, CEP78, NCAPH, CDC6, DNMT1, FBL, RFC5, GINS2, CHAF1A, TTK, PRIM2, CDCA5, CHEK1, SLBP, PARP2, FAM111B, EZH2, NUF2, ASF1B, HELLS, CHEK2, MCM4, TFDP1, NAA50, MCM10, NUSAP1, FANCD2, BRIP1, RFC1, CPAP, RNF168, CDC7, MYBL2, POLQ, PCNT, E2F1, SUZ12, POLE, POLD2, SAE1, SMC1A, NCAPG2, GCSH, KIF18A, UNG, WEE1, TIMELESS, CCNF, NUP210, PPP2R3B, POLA1, ANKRD36, MMS22L, CHAF1B, ITGA1, CBX5, PSIP1, CHTF18, AHCY, NCAPD3, FIGNL1, TRIP13, CSE1L, NCAPG, RBL1, NUP107, KNL1, DHFR, ATAD5, GGCT, NDC80, KNTC1, POLA2, DIAPH3, LRRC45, CKAP2L, MCM2, MYO19, CENPK, AURKB, MRE11, MCM6, LIG1, PRTFDC1, MXD3, TACC3, RCCD1, CFD, NASP, GPN3, PCLAF, FAM111A, TCOF1, IDH2, ITGB3BP, KIF11, RNF157, NUP155, PLK4, RANBP1, SPC25, RFC4, NUP85, PLK1, FANCA, XRCC2, CENPU, MPZL2, MCM5, SMC2, BARD1, DTL, TYMS, RMI2, PCNA, MND1, GGH, BRCA1, CENPX, RBFA, RRM1, MPHOSPH9, MCM7, LIN9, H2AX, HSPBP1, RAD54L, WDR90, MYB, CEP152, IFI27L1, SPC24, BUB1B, IQGAP3, SYCE1L, ZNF367, CDT1, CDK1, RAD51C, TTF2, TRAP1, PRIM1, POC1A, MSH6, RECQL4, SHMT2, RNASEH2B, DSN1, HIRIP3, PSMC3, UBE2S, GINS1, E2F2, BUB1, CENPS, CENPH, RPA3

Column: mmc1.xlsx-SI_TA2-SI_TA2
Caption: Supplementary Data 1
Genes (115): SYNCRIP, OIP5, NDC1, DAZAP1, ANAPC1, POLR2F, POLR1A, CENPF, EIF5A, MRTO4, NDUFB6, MRPL52, ISOC2, COXFA4L3, SNRPG, REEP4, KIF4A, RAN, CDK2AP2, LMNA, RBM14, TMEM70, ARL6IP1, MZT2B, DDX39A, CEP70, CENPE, RRP7A, NOC2L, GPSM2, PPIL1, BOP1, CASP1, HSPE1, ST7L, NEK2, EBNA1BP2, TOMM40, CD320, HNRNPA2B1, SNRPA, TIMM8B, OTC, LSM5, NOC3L, FASN, RRP12, ADISSP, KIF20B, CDKN3, HSPA5, SMS, RUVBL2, CHAC2, PSMA4, NUDT15, ABCE1, NDUFB2, ACSL3, TROAP, BANF1, PRR11, EMC9, CCT4, ATP5IF1, MMAB, CCNB1, PARPBP, ANP32E, GLRX5, TIPE1, HMGN2, CCT5, DDX21, DHCR24, MTDH, TFRC, BIRC5, CLINT1, SLIRP, STIP1, HMBS, PITHD1, MRPL13, CDC20, NUDCD2, PDIA6, MRPL12, SNORC, COQ2, HSPH1, CCNB2, ANAPC11, MYDGF, RAD21, NDUFS8, CALM3, GADD45GIP1, UTP20, PRMT5, NUCKS1, TRMT61A, PTGES3, SAPCD2, NDUFS6, PRKAR2A, LSM7, LBR, TIMM13, HSP90B1, TSFM, CEP55, RANGAP1, MLEC, PTTG1

Column: mmc1.xlsx-C_TA-C_TA
Caption: Supplementary Data 1
Genes (74): NDUFAF6, CDK2, NUDT5, HUNK, PTGDR, TMEM238, KNTC1, TRAP1, MLEC, NOP58, VRK1, WEE1, PRR11, NCAPG2, C1QBP, ANP32E, CMSS1, HSPD1, PRKDC, NOP56, MCM8, TROAP, NOLC1, TBCD, CYBA, FBL, IDH2, LBR, AMD1, PM20D2, ENO1, PGM2, PHF19, WDR90, OLFM4, HSPA9, PPIH, MGST1, TCOF1, MCM3, EBP, MCM5, CCNB1, ETFB, HMGN5, ADISSP, TOMM40, TELO2, NCAPD3, FANCM, BLTP3B, TIMM13, NUCLEOLIN, RCC1, BRI3BP, CACYBP, CASP8AP2, RPA1, GGCT, GGH, ARL6IP1, FIGNL1, NDC1, SHMT1, GJB2, KIF11, CD320, PA2G4, TTF2, TFAM, CPAP, PLP2, GINS2, DEPDC1

Column: mmc1.xlsx-C_Early_CC-C_Early_ACC
Caption: Supplementary Data 1
Genes (7): ADH1C, TRUB2, B3GNT7, LRFN4, SCN9A, ABR, STEAP3

Column: mmc1.xlsx-SI_Intermediate_AE-SI_Intermediate_AE
Caption: Supplementary Data 1
Genes (38): CA2, DHRS11, GALT, FABP1, GSTA2, NFE2L2, TNFSF13B, ATP7B, PIGR, TMT1A, HSD17B2, TMPRSS15, SLC35G1, CRYL1, GALM, SLC25A15, FUT2, GSTA1, SLC25A34, SLC4A4, ORAI1, ME1, SLC27A4, SLC25A37, AXDND1, PTGR1, PPP1R16A, CCL28, RBP2, SLC16A10, CFI, MAP2K2, AKR1B10, ABAT, AADAC, CMBL, CALM1, CBR1

Column: mmc1.xlsx-SI_Mature_AE-SI_Mature_AE
Caption: Supplementary Data 1
Genes (240): SLC35D1, DAPK2, FHIP2A, FOLH1, SERPINE2, MIA2, KAT2B, AQP11, FRAT1, PXDC1, LIPA, MFSD2A, WWC1, MTTP, SLC2A5, ASAH2, NCOA4, SLC31A2, PLXNA2, ERLIN1, LEAP2, SLC31A1, FGD4, SLC7A7, ENPP7, NSDHL, PDK4, ACSL6, WNT2B, ABTB2, RAB6A, DEGS1, ABHD5, SOAT2, SLC41A2, BCL9L, LRP1, MPP1, SORBS3, CREB3L3, EFNA1, STX12, SEC14L2, LCT, FAM135A, CDHR2, MIDEAS, PPP1CC, MST1, SEC16B, TIMP2, SSUH2, SLC20A2, FTCD, S100G, CRK, VEGFA, ACBD4, C3orf85, ADI1, MYO7B, ACAA1, ALDH6A1, TMEM64, KIF13B, NPNT, NEU4, BCO1, RETREG1, SMOX, GALNT6, SLC5A1, VNN1, SLMAP, SLC19A1, PLIN2, PRR15, MICA, APOA1, SLC2A12, LAMB2, COL25A1, POR, FLCN, ALPI, SULT4A1, CYP3A5, MAPKBP1, FKBP5, TFPI, SLC3A2, C11orf86, AMFR, FAM20C, ADCY9, LMO4, SURF4, NDST1, CIB2, TCP11L1, NR1I2, PAG1, PLPP1, GSDME, BST1, UGT2B7, SMAD7, RHOF, SFXN3, CD36, CYP3A4, CNOT12, GALNS, ZBTB7B, ZBTB16, C8G, PRKCZ, SMLR1, CCSER2, OTOP3, LMBR1L, INSR, LAMB3, THSD4, SLC22A5, GABARAPL1, NPC1L1, TOB2, FMO5, EPS8L3, ENTPD7, CHST6, ACOX1, RNF141, SLC9A1, GUCD1, FNDC3B, ABHD6, LPGAT1, GRAMD4, TM4SF20, NELL2, ARAP2, KCNK5, PRRG4, NBL1, POU5F1, AAK1, PCK1, ZYG11B, HACD2, TEF, EEPD1, ACSL5, CRYBG2, AQP10, C11orf24, MFN2, PUS10, SLC39A4, CYP2C9, DUSP3, ACO2, TONSL, RHOU, PPP4R1, DGKA, ALDH3B1, OGDH, CIDEB, DOK4, DGAT1, SEC24A, SLC13A2, AQP3, KLF6, PON2, SCARB1, FGL2, EHBP1L1, PCNX1, HNF4G, HERC4, FBXO2, CDKN1A, HEXIM1, TGS1, CXADR, AASS, APOA4, PI4K2B, TULP4, TNFRSF12A, HPGD, RAB17, EDN3, SAT2, ISG20, APOC3, PDLIM2, MME, REEP3, CIDEC, ABHD3, F2RL1, C6orf132, TSC22D3, SCAP, HECA, SGMS2, KLC4, PRKAB2, C1QTNF12, ATP8B2, MMP15, UBL3, TM4SF5, LPCAT3, SSX2IP, ABCD1, HRH2, IYD, APOB, EGFR, REEP1, TBC1D8, HIPK3, NET1, TM4SF4, TMEM150B, NAT2, FAM3C, GLTPD2, KLF9, AQP7, SAR1B, SLC46A1, PNPLA2, SEC22C, SLC28A1

Column: mmc1.xlsx-SI_AE2-SI_AE2
Caption: Supplementary Data 1
Genes (58): STBD1, GCNT3, NOS2, PRAP1, CYBRD1, CYP4F12, SHROOM1, EPB41L3, CHP2, CUBN, TGM2, XPNPEP2, MALL, RPS6KA5, VIL1, SEMA3B, GNA11, HLA-DMB, SLC26A2, LUZP1, EZR, SLC5A12, TMIGD1, FAM151A, CLCA4, NR3C2, NR1H4, NHERF1, SLC7A9, KHK, TDP2, ASS1, SLC46A3, SLC51A, SLC23A1, SMPDL3A, CPO, CDA, SLC6A4, ADIRF, TRPM6, PLS1, MAOA, DHRS7, LRRC19, C17orf78, FABP6, SLC10A2, MATN2, PDE9A, TMEM45B, PAPSS2, ACE, PLB1, TIFA, CA13, PSD4, IDNK

Column: mmc1.xlsx-C_Late_CC-C_Late_CC
Caption: Supplementary Data 1
Genes (210): PCSK5, CROT, AXDND1, NR1I2, TMPRSS4, PAG1, ACVRL1, MAVS, DGKA, ACSS2, PDCD6IP, CYP4F12, PHLPP2, MT-CO3, PARM1, TMEM54, PDE3A, PLCD3, RHOC, MS4A12, ZFYVE28, SEC23A, SULT1B1, TMBIM1, SGK2, LRRFIP2, CA1, DHRS11, TDP2, RAPGEFL1, ITGA3, PAQR8, PYGB, TSPAN1, PIGZ, AKR7A3, FAM8A1, KRT19, AQP8, GNA11, ASS1, TMIGD1, DYNC1LI2, GIPC1, BAIAP2L1, SELENOP, LRRC19, PRSS8, SLC39A14, OAF, SLC30A1, TMC4, CA2, SULT1A1, SOD2, CTSD, ADTRP, FABP1, MEP1A, SLC38A1, VDR, MALL, ACAA2, CRAT, FXYD3, LIMA1, ZBTB7B, BPNT1, BCL2L15, CTSA, SLC26A2, FSIP2, SEMA6D, SEMA3B, C3orf85, CLDN8, ACO2, NAPRT, ZZEF1, SLC35A3, SIAE, TST, UGT2B17, GPA33, CTSZ, CGN, AHCYL2, MAOA, PI3, LRP1, PRDX6, PAPSS2, TMEM37, TLCD2, EPAS1, KLF6, MT-ND4, AGPAT2, HNF4A, SLC51B, PACSIN2, PHGR1, TMT1A, AHNAK, C1QTNF12, SLC27A4, FLNB, SLC41A2, SQOR, SLC44A4, TPRN, PBLD, EZR, PRR15, LDHD, MOGAT3, MEF2C, SCNN1B, SLC16A1, MPC1, BSG, GDPD3, SLC35D1, PLS1, PLOD2, TRPM6, SERINC2, MGAT4B, ETHE1, GPT, PRELID2, FLVCR2, EPB41L3, HPGD, MCOLN2, ATP1A1, PCSK7, GCNT2, XDH, NR1H4, CCL28, TMEM82, CEACAM7, F2RL1, ACOX1, MVP, SLC4A4, ANPEP, JAG1, DGAT1, CDKN2B, MT-ND5, CMBL, CEACAM1, GLTP, GCNT3, ST6GALNAC6, SLC26A3, SPPL2A, MMP15, IQGAP2, ATP8B1, AKR1B10, SLC46A3, GHITM, PADI2, GFER, ENDOD1, SYNPO, AKR1C3, MISP, CES2, AKAP19, CHP2, AMN, CDHR5, ARL4A, SELENBP1, NDRG1, MAGI3, SFN, PTK6, MYO1A, MT-CO2, LGALS4, WSCD1, MT-ATP6, PCK1, ENTPD5, MIER3, PKIB, COL17A1, RETSAT, HHLA2, ATP1B3, MTMR11, KTN1, DHRS9, MT-CO1, MIER1, ITPKA, DHCR24, CDA, KCNK5, PKP3, ADIRF, CORO2A, CHP1, CLDN7, UGP2

Column: mmc1.xlsx-SI_Paneth-SI_Paneth
Caption: Supplementary Data 1
Genes (13): ITLN2, PLA2G2A, RETNLB, DEFA5, DEFA6, YIPF2, PRSS2, IFI30, FKBP11, REG3A, AMOT, NOTUM, PSMG1
